Paper: PMC6682259
Gene lists read by software from the paper's tables and supplementary files (Rummagene). Names were converted to human gene symbols, whatever the organism studied; row order is not kept.

Column: kcib-12-01-1643665-s001.xlsx-Sheet1-Gene_names
Caption: Supplemental Material
Genes (1982): SLC25A10, RABGGTB, TNPO2, RNH1, NTMT1, CPSF6, MRPS23, ARHGEF7, ELOVL2, ABHD12, YWHAQ, EIF3I, GLG1, RPS13, HAUS6, HADHA, RTCA, SLC39A10, USP30, MRPL10, PSMD12, CDS2, PSMA2, TUBGCP3, MMS19, CARM1, EIF2B5, NSF, VAT1, PLD2, PPP6C, ARHGDIA, HECTD1, TARBP1, LMNB2, PDCD5, DNAJC9, TES, CAPN7, ADAM9, HSD17B10, ITGA6, TNFAIP8, SHC1, NUP160, NECTIN2, GDI2, MYCBP, LTN1, VPS35, TELO2, EIF3H, FAT1, DHDDS, PEX3, ZMPSTE24, ATP13A1, MRPL21, SNRNP200, LAMP1, SLC4A4, PSMC6, MTPN, MASTL, SQSTM1, HNRNPA0, SEPTIN10, SHMT2, MTDH, ATXN2L, RHOBTB3, ORC4, SEPTIN11, IGF2BP3, NDC1, NCAPD3, HNRNPA2B1, NDUFS3, RAB23, SCARB2, ZW10, AP1S1, NEDD4, KIRREL1, HEXIM1, EEF1D, PARK7, PSMC5, HSPA5, PBXIP1, PLD3, FASTKD3, SNX4, LMAN1, ITGB1, RRP12, PJA2, SDF2L1, ARL3, ATP6V0D1, LYZ, NCEH1, PTMA, COPS4, SRPRB, COPB2, SKP1, DCXR, SEC61A1, CLTA, LGALS7, UGT8, IAH1, RPLP1, OLA1, NUP214, NAV1, UBE2L6, MTOR, SMC4, EIF3K, SYNJ2, MET, TPX2, DCTPP1, FUBP3, PCYT1A, MCM3, TTYH3, PLEC, ECD, HERC1, PPP2R1A, TNPO1, MCU, PI4K2A, MPZL1, IMPDH2, HK2, POR, RPS21, PEX11B, HSPA14, PSMD6, ANAPC5, MYD88, GNB4, TRRAP, COX16, PRPF6, RPRD1B, LARS1, CSNK1G3, ABI1, TRAPPC5, HSP90AB1, SNX5, INTS11, ATP5MG, USP24, STX12, C1QBP, OCIAD1, MON2, UBE2H, AP3B1, MCM7, PSMD14, ALDH3A2, SFPQ, EMC8, RPL32, KPNB1, EIF3L, VPS45, GFER, SEPTIN8, PAK2, GEMIN5, PCDH7, NAA10, RAB32, UCHL5, TNS3, NDC80, KCMF1, MCM5, UBE3B, LETM1, TM9SF3, FIGNL1, ECHS1, PGAM5, EIF2B1, PGRMC1, DDX24, SMNDC1, ABCF1, PSIP1, RMDN3, GNA12, NDUFB3, VAMP7, TCAF1, PSMB4, ADCK1, NUP153, RPL19, CMTM6, CORO1C, ATP6AP1, CYP20A1, SKIC8, RHOA, NDUFA5, RAB5B, CALR, CELF1, PARL, VMA12, SRR, SASH1, CDC37, SLC2A1, F3, HSPH1, TRAP1, RPS9, PSMA5, RPL27, ADA, RPL18, SLC25A13, SCAMP3, CKAP5, PEX14, NLRX1, RDH11, THOC2, FASTKD4, TPI1, PTGES3, GGCX, RAB10, DCD, SLC25A19, NDUFS1, PSMD9, MRPS9, MAP2K7, ATG2B, AURKB, TIGAR, BRK1, ATP5PO, DPM1, UBR4, PIKFYVE, SDHB, UTRN, BCAM, RHOC, NDUFAF2, ADRM1, SLC16A1, SNRPF, TMED4, CSRP2, RPL23A, DNAJC10, MAP2K3, UQCC1, DNAJC17, DDX20, CD81, BRI3BP, SPAG7, CAPN1, SYPL1, TGFB1I1, PSMD5, CDK5, HMOX2, EMC2, UQCRQ, UTP20, EPCAM, BCCIP, SLC35F6, NAPA, IDE, KIF14, CHMP2B, TSN, HSBP1, MIPOL1, THOC1, PGRMC2, YIF1B, GOLGA7, NDUFA9, STAG2, MICU1, GANAB, PIGK, ARMH3, ARMC10, RAE1, VPS13D, PON2, TMEM165, CDC42SE1, CCT3, FLOT2, SNRNP70, SCPEP1, ADO, KHDRBS1, TOR1AIP2, FNTA, FANCI, CLTC, UBQLN1, CYP3A5, SERPINE1, KNTC1, FUS, RAB21, SNRPA1, SDAD1, OTUB1, SEPTIN9, NELFB, TMX2, SMU1, RIMOC1, RPS15A, HS2ST1, ELOVL5, INTS1, CTNNAL1, SETX, TMEM33, PRDX1, MOGS, RGP1, LRRC41, RIPK1, SUN1, S100A8, CRKL, GLMN, MYBBP1A, INTS14, STX18, UGGT2, UBE2Q1, GPD2, USE1, EXOC2, UCKL1, DDOST, NCAPG2, TTI2, ECE1, FAM162A, DBNL, DNAJC25, CD44, BYSL, RRAS, GCN1, GALNT10, NSDHL, NDUFA12, COMMD2, RPL34, TMEM59, DHX36, OPA1, MSH2, PRXL2A, CAD, THEM6, MRPS2, PSMC4, USP14, EVI5L, FEZ2, COPE, AKAP12, CAMK2D, TMX3, CDKAL1, AFG3L2, FKBP11, TUBGCP4, EXD2, TFB2M, DAD1, TIMM21, HCCS, VPS41, SUMO1, DNAAF5, YWHAG, ERGIC1, CSTF1, EXOC8, LYPLA2, TIMM17A, KATNA1, COG1, KRT7, PUM2, SSR3, DNAJB6, SEC31A, AIFM1, SLC30A7, CANT1, SYNCRIP, RPA1, TIMM50, PRKAR1A, PAICS, MKI67, IPO5, SEC61B, NUP205, AZGP1, C1GALT1C1, C19orf25, CYB5R1, RIC8A, HEATR1, RNF213, ELOC, MIF, COXFA4, HSPG2, SEC22B, DDRGK1, EPHX1, ARFGEF1, RPL9, APMAP, RPL15, PGS1, AIMP2, SNRPD1, HGH1, PTER, SUB1, EXT2, EIF4A2, MYO1C, KIF23, IARS2, EIF2B2, ABCB1, HERC4, ACTN4, TMPPE, PRMT5, HSPE1, TARS2, IPO11, MAGED1, ACSL1, USP9X, SLIRP, PRIM1, SFXN4, MAP4, LPCAT1, DSG1, AP2M1, GMDS, RFC4, NDUFS6, UPP1, HSD17B4, TCF25, PALS1, HNRNPU, BOLA1, ARMC6, NAMPT, PGK1, RALB, SAMM50, DMAC2, RPL31, NUP188, SBSN, DHRS7B, SLC35B2, MVB12A, WLS, SURF4, EEF1A2, ACACA, HNRNPF, VDAC1, ARPC3, DNAJA3, THOC3, ACTR2, HMGCL, UBE2G2, ERGIC2, SSBP1, SERPINE2, IQGAP2, CLASP1, SMDT1, SKIC3, HSPA2, PSMD11, IPO4, CHP1, IPO13, ARL6IP5, TGM2, FAM89B, RPL8, NDUFS2, CUL5, RPSA, UTP6, ARAF, PVR, RPS11, NDUFB10, AUP1, NAPG, WDR26, DIPK2A, SH3GL1, ZBTB1, PARD6B, RAB8B, HNRNPH2, DNAJC11, RPS18, CAPNS1, CEND1, SNX14, VPS51, DIMT1, ATP5F1B, MTAP, RIF1, RPL23, MTX1, PPIA, SLC39A14, STOML2, CRIP2, PSME1, S100A2, TBC1D8B, TOR1AIP1, EIF4A3, ALG2, KPNA1, MATR3, PDS5B, SELENOF, RAB8A, ZDHHC13, ZFPL1, IARS1, P2RX4, STX7, PTRH2, ILF2, RPL14, COX4I1, NCLN, HSPD1, STK39, ANKLE2, SLC25A24, RAN, ATP5IF1, ATP13A3, VAPB, RPL24, CEMIP2, MSH6, GPN1, NUCLEOLIN, TMEM177, HEATR5A, CYFIP1, SFXN1, KIF5B, PRMT3, ITPA, SPTLC1, SMPD4, MAGED2, INTS3, DYNC1H1, RAP1GDS1, PSMA7, CERS2, PSMC1, SKIC2, CSE1L, ATL3, HNRNPH3, RFC5, BAG2, SFXN3, DHX15, KPNA4, PPP4R1, SMG1, MIMS1, SLC38A1, CBS, MCTS1, BASP1, CNNM4, GOLIM4, TBC1D2, EIF2B4, LEMD2, BUB3, SDF4, PHB1, ACADM, POLD1, HDAC6, NT5C3A, LTF, PLOD3, ARG1, CYB5A, ACOT8, GALNT7, ACLY, PSMD3, SRP9, EIF3M, ESYT2, INTS12, TUBB, NACA, LMF2, MTHFD1L, NME1, SEC62, BCL10, UBA6, MTHFD1, ABCF3, CHMP6, ARMCX1, CNOT10, HELLS, FECH, CSTB, TMEM43, OGFR, RBBP4, UCK2, PRPF31, USP15, SLC1A4, PCBP1, SURF1, PPP1R10, ADGRE5, NIPBL, RPLP2, SLC7A1, ASCC1, DNAJB1, TIMM29, MRS2, TARDBP, TMEM109, RPL36, RHOG, DSTN, QKI, BZW2, CUL3, PCLAF, RABL3, COX15, USP34, PRMT1, CPT1A, KIDINS220, RAB34, SAR1A, EIF3F, UBE3C, GAPDH, CUL2, ATOX1, FLOT1, TNFAIP3, NOC3L, FASN, RALA, COLGALT1, DNAJA1, MYADM, LPCAT4, RTRAF, PAPSS1, ARL2, SSR1, DEGS1, TUBGCP2, NDUFAF4, QTRT1, STARD13, BNIP1, EFR3A, RANBP6, XXYLT1, XRN2, TOMM40, PAWR, PDIA6, FAF2, COASY, TMED9, PPP6R3, PES1, FASTKD2, FHL2, TMPO, VBP1, LMNB1, PGLS, CERS5, CIAO2B, TTC17, FLII, RPS19, TPM4, CDC42EP4, PIGG, HP1BP3, ARFIP2, TONSL, SLC35E1, NFS1, BIN3, CDC42SE2, PRPF8, PISD, CTTN, BCL2L12, EXOC4, PPP1CB, PTPN14, RB1, PPA2, PAK4, AP1G1, AP3M1, SPCS3, NUF2, PTGFRN, CDIPT, ANAPC1, SAAL1, VPS16, INF2, SNX8, TRIP13, SF3B6, TMED10, ICMT, STT3B, SELENOS, EIF5, NCAPG, MGAT2, CNOT12, HPRT1, PSAP, TCP11L1, UBE2I, EIF4G2, CCT2, ADPGK, RPS6KA4, ARHGEF40, FUNDC1, PDLIM4, ATP1B3, ATP5PF, PLEKHG4, SRSF3, LRPAP1, CCT4, MTX2, GOSR2, OGDH, RPL35, COPZ1, YTHDF2, PCMT1, COMT, CRIM1, MAD2L1, COX5B, RPS12, AQR, PLAA, GNA13, WFS1, PITRM1, PDCD6, GLRX3, GEMIN2, TMED5, GNAI3, RHPN2, FAM20B, CISD1, HACL2, TCP1, ISYNA1, IDH2, ZCCHC8, G3BP1, TSG101, NUP133, ECT2, ACAD9, SMC1A, TRMT112, CEPT1, EIF4EBP1, AAAS, PPA1, YME1L1, PTPN11, COPG2, SRPRA, MRPL14, LRP1, INTS5, PEX19, CIAO1, PPFIBP1, TIMM44, ALDH18A1, IDH3A, DIAPH3, MTPAP, YWHAB, SLC16A3, TTI1, MICOS13, MGMT, PALLD, SPTLC2, RPS15, AHSA1, EXOC3, NUP88, PSMA6, SEC23B, RARS1, CDK6, ATG2A, ADAM10, SRSF7, PTK7, VPS50, CHERP, SF3B3, VPS8, VPS28, ECSIT, SEC61G, FXR1, NOB1, LBR, SLC20A1, ERLIN2, CPT2, NF1, YWHAZ, HNRNPH1, MICU2, BCL2L1, EXOC6B, TIMM9, S100A10, DNAJC13, CDH17, COG2, EFTUD2, ITPRIP, UBE3A, UBXN4, PSMA4, DCPH1, JUP, POLR2C, SNU13, TOE1, HM13, KIF11, RPS14, GOLGA4, TUBB3, PLPBP, GFPT1, ATP5F1A, RAB7A, PNPLA6, DNAJC18, TMEM214, LCLAT1, SH3GLB2, TRADD, SCRIB, WAPL, MMGT1, MALT1, CDC42BPB, ATP2B1, TOMM70, TMEM11, NDUFA13, DCAKD, SLC3A2, NOP14, PDLIM7, NTAQ1, HAGH, TTK, GET1, XPO5, VARS1, LMAN2, ANO10, STRAP, FAR1, PFDN6, SEL1L, PEX13, CCT6A, CAPZB, RTCB, CDC42EP1, RHOT1, SHMT1, ATP5MF, CTNNB1, CAV1, DDX5, CYBC1, L1CAM, RAF1, LANCL2, PRDX5, SEC23A, DOCK7, HEATR3, SACM1L, PYURF, DNAJC7, NCAPH2, HUWE1, GNL3L, ANKRD13D, PSMB6, GNG12, IPO9, EIF2S1, DSP, RPAP3, RELL1, RPL3, KIFBP, PCNA, ROMO1, GPAT4, CHMP1A, SLC25A6, NCSTN, MYL6B, WDR45, NDUFV2, PLS3, FIG4, LRRC59, STAT6, RUVBL1, KTN1, PRKCI, TUBB6, SUCLG2, VKORC1L1, ANXA2, USP3, MAVS, OCRL, NDUFS8, HEATR5B, MAT2A, PRKAG1, ATP5F1D, PSMC3, CCPG1, RPS17, RRP1, RANBP1, HDGF, HPS6, COPS5, DNM1L, SEC63, NCKAP1, WDR36, FLVCR1, LIPE, MRPL4, POLE3, VPS13B, IMMT, FASTKD5, POLR1C, DCUN1D5, INIP, RIC1, ARL8B, UFC1, SAMD4B, NTPCR, MAGT1, UQCRC2, RFC3, MED23, COG3, SUGT1, AP5Z1, TBC1D5, UBAC1, SMG9, STAT1, ACTR1A, CTSD, ARCN1, HSDL2, FAM114A2, CDC27, REEP5, ANXA1, PUS1, MCMBP, SPNS1, TAMM41, GGT7, RNGTT, SEH1L, SPTAN1, CALD1, NUP155, USP22, DMAC1, ETHE1, HSD17B11, EARS2, TRIM32, NUBP2, PSMD4, LRCH3, ATL2, DYNC1LI2, TBCD, HNRNPR, SDC4, SLC6A15, NONO, RPL11, RPS5, SOAT1, S100A1, PSMD2, SCO1, PTGES2, NBAS, POLR2B, S100A9, PIP5K1A, PYCR2, FNBP1, ECI2, RRAS2, WDFY3, TUBA1C, EIF4E, GTF2I, ACOT9, GCDH, RAP1B, MED24, DNAJB14, RPL10, SNRPD3, FHL3, HSPA8, GPX8, GJA1, SQOR, UGDH, UBE2C, PLIN3, IQGAP3, HACD3, LRPPRC, GALNT2, AP3D1, SFN, PPP2R1B, PSMG1, ACAA1, EXOC7, NAE1, NOC2L, TGOLN2, RPN1, TRIR, SLC5A6, WDR45B, SEMG1, FADS1, CANX, DNMT1, UBXN1, FOCAD, RACK1, HAT1, USP7, TIMMDC1, SGPL1, FIRRM, EEF1B2, CSTA, GET3, TMEM126A, UNC45A, NUP93, ARMCX3, CNOT9, JAK1, ERCC2, PRPF19, SYMPK, PSMD7, RAB2A, COG6, DDX39A, GPRASP2, PYGB, ATP6V1H, VDAC3, MAN1A2, TIMM10, ISOC2, CEMIP, EIF3G, TAPBP, RAB18, DNAJC1, EIF3A, CDC23, TRIP6, PTTG1IP, RETREG3, RPAP1, SSR4, POLDIP2, ACTR3, FARSB, CLIC1, NUS1, PIGU, TIPRL, NAP1L1, DOCK5, SPCS2, S100A4, INTS7, HUS1, FAM89A, EMC3, MTHFD2, RBBP7, SLC4A7, IDH3B, DUSP3, PDCD2, DHRS7, DDX47, ITPR3, GPX4, INPP5K, SLC12A7, AGPS, GSDME, STAU1, NDUFA8, DCAF7, DARS1, FOXJ3, PUS7, NUP62, EIF2S2, MAP1B, ANXA7, RUVBL2, PICALM, FABP5, DNMBP, HINT1, NXF3, SH3BP4, CHST12, ERBIN, ELP1, MAPRE3, RICTOR, STX8, PSMB5, RPS7, TTC27, DDX17, NUDC, HMOX1, KPNA2, PIN1, NOP9, ZWILCH, CYRIB, TAF7, RPS8, PSMB7, TUBB8, PRDX6, FLNA, ERP44, CASP3, MRPL47, CIP2A, ALDOA, SARS2, NUDT16L1, GTF3C4, MTREX, TAP1, CSDE1, LEMD3, PPOX, GCLC, NBEAL1, TBC1D13, ANAPC7, ARFGEF2, ECPAS, SNRPA, MLEC, APLP2, EIF2AK2, TRMT10C, EXOC5, RPS3A, ARFIP1, XPO6, PSME3, ARHGEF2, MCM4, APOOL, CS, GART, VPS11, CHD4, COG4, QSOX2, MYH10, NDUFS7, ANKRD13A, UBL4A, CNP, HSP90AA1, HOOK3, SLC25A4, HSP90B1, RPLP0, PDS5A, VPS53, DDX1, DNAJC15, P4HB, SDHA, SLC30A1, POLA2, UCHL1, IPO7, H4C1, GOLM1, BCAP31, BLTP3B, RANGAP1, ANXA11, G6PD, DAG1, ATP6V1B2, PPP2R2A, CAMLG, GALNT1, MRPL38, RIPOR1, ACTN1, CCN2, CRTAP, EIF4G3, AHNAK, PSMC2, EHD1, CBX3, UBR3, RDH13, SLC26A2, STIP1, CLPX, HSPB1, GNPAT, DAAM1, NOL11, NUDT21, WASF2, RRM1, HSPA13, DPY30, SRP54, SYT1, RNF126, LUZP1, ALPK2, RPL27A, MICOS10, ELAC2, EDEM3, COPS3, FLNC, RPL38, RBM17, STOM, TMEM245, MLST8, TSC1, EPRS1, PCYOX1, NUP35, ARL1, SCAMP2, RPL28, MAPRE1, CAVIN1, HAX1, RPS3, ATP5PB, SSRP1, AFG2A, TBC1D9B, LSM14A, THBS1, CLPTM1, SCCPDH, KHSRP, KRT9, U2AF2, MRPL53, RAB1A, KPNA3, RPL21, CSRP1, TM9SF4, TAF8, ATP1A1, CCT8, GNAI1, SLC25A12, SGTA, TSPO, DNAJB11, ERMP1, LPCAT3, CTNND1, YEATS4, MAPK1, FADS3, ABCB10, SLC27A4, AGPAT1, HPCAL1, SNX1, MPV17L2, PPP5C, POLA1, VPS37B, COQ8A, RFC2, EXOC1, KNSTRN, EBP, TGFBRAP1, CASP14, FXR2, RPL10A, RSL1D1, TIMELESS, NCAPD2, DNAJA2, MYO9B, PYCR3, TRIM59, WDFY1, LONP1, ABHD16A, CLASP2, TP53, PIP, AKAP8, CCT5, MVP, NUP37, GARRE1, UQCC2, VMA22, DNAJC19, RACGAP1, VAMP8, STT3A, SLC12A4, NDRG3, STAT3, PTPMT1, COX5A, QTRT2, VPS18, ELMO2, PPM1G, XRCC6, COMMD9, TUBA4A, COQ7, DOP1B, CDC42BPA, DNAJC2, PFN1, DOCK4, ATP5PD, SMG8, RO60, PLIN2, NPM1, VAC14, DERA, EMC10, ATP2A2, HADHB, SNRPE, CNN2, PDE12, ABCC1, CYP51A1, MYO1E, GEMIN6, CYC1, EIF3E, DLD, MT-CO2, TMEM205, XPOT, IRAK1, HIP1R, TRIM28, FLNB, NCDN, M6PR, RPL30, RMND1, STEAP3, RAB12, RAB13, TOMM20, CNOT1, CLN6, PELO, SMARCA5, MARCKS, CUL4B, DNPEP, ANKRD28, UQCRC1, NCAPH, NELFA, YTHDF1, CARHSP1, ATXN10, SRP68, PDZD8, CLPTM1L, SF3B1, PHB2, BPNT2, AIMP1, HNRNPM, UBA1, IQGAP1, LAS1L, GBF1, PCBP2, NDUFV1, ARHGAP1, CHCHD3, OXA1L, RPN2, MPDU1, PSMB1, RTN3, SNTB2, UBE2S, DGKA, COG7, GCLM, MRPS35, VPS33A, XPO4, HNRNPL, DDX56, NOP56, EIF4A1, RBM39, TOMM22, AARS2, STXBP2, LPP, FKBP8, MICAL2, EFNB1, MTARC2, S100A13, IKBIP, GET4, SLC7A5, EEF1G, ATG4B, ANTXR1, GOSR1, RCN2, HKDC1, WARS1, CYB5R3, RPL29, CDK2, MARVELD2, UBE2M, SCD, TLN1, SERPINB1, CWC22, RPL35A, SDE2, COG8, BUB1, SLC39A7, TECR, COX6C, AKAP8L, NDUFAF3, METTL16, RABGAP1, GRB2, SEC16A, ZYX, TK1, ABCB7, RAB4A, NDUFA10, CSK, OCIAD2, DHRS13, GATD1, CDC42, ABCC4, TMCO1, VCP, OSTC, SPRYD7, ANKRD52, TM9SF2, PARP1, EIF5B, ELOB, CAT, CIAPIN1, DIABLO, ARFGEF3, UQCC6, PSMB2, PLXNB2, CLTCL1, DOCK9, NT5C2, UBE2L3, GNG5, P4HA1, SUCLA2, ATP1B1, DERL1, STK17B, BRAT1, ERLIN1, PABPC4, DHRS1, CDSN, VTI1B, PNO1, CAND1, DNM2, PRDX3, UQCC4, SEMG2, TRMT2A, ACSL3, COQ5, CD9, HOOK2, MYO1D, YES1, BAX, ATP9B, HSPBP1, DPY19L1, XPO7, SLC25A22, TBCB, CD70, MIGA1, GALE, U2AF1, OTULIN, PSMB3, GIT1, CTNNA2, DYNC2H1, RPL5, NAA15, SYNE2, CMTM7, TUFM, COPB1, CACYBP, TBL3, LRRC40, CISD2, PHGDH, RPS23, VDAC2, SEPTIN7, ITGA3, EFHD2, IPO8, NUP43, LAMB1, MFN1, PSMC3IP, RPL22, GRWD1, EMC7, CSPG4, SERPINH1, NDUFA7, TAGLN2, HDLBP, ELP3, PSMA1, CNN3, ADGRG6, RPS6, FARP1, PSMD10, PML, PRKDC, PFDN5, GEMIN4, GEMIN7, SAE1, INTS2, UMPS, ANLN, ATP6V1A, ATP6V1F, RPS25, EPG5, PKN3, CKAP4, TTC39C, LSM12, RELCH, COPS2, NOSIP, RUFY1, ATM, FBL, TRAPPC3, BAZ1B, XPO1, XRCC5, SCFD1, EIF6, LDLR, SCO2, SPG7, RPS2, SMC2, AURKA, GMPS, FBLL1, NEO1, ATP5MK, TBC1D15, TMX1, COX20, BSG, PKN1, TANGO6, S100A6, APOB, PEF1, GEMIN8, COPA, EMC1, GAK, ZNF207, SDF2, MRPL37, ODR4, GPHN, GNB1, DIAPH1, ATP2C1, CDC45, EHD4, U2SURP, PDSS2, ABR, UQCR10, CDK17, NUP107, SH3GLB1, NXF1, PRDX2, DDB1, GNS, CTNNA1, TMED2, PTPN1, PSMD8, SLC7A11, PLOD1, PBK, YBX1, BRF1, IGF2R, CCDC47, PGPEP1, COPG1, GNAI2, TFRC, EXOC6, VPS4A, TBL2, MTG2, PIGT, SGPP1, ENO1, SUN2, PDIA4, SPAG1, NSMCE1, EDC3, MTERF3, PSMD1, PREB, SRP14, MAN1B1, NUP98, PKP3, B2M, DSC1, CAPZA2, MYO1B, EPHA2, ESYT1, MYL6, RRM2, RER1, RPL13, PFN2, LAMTOR3, CLIC4, VAMP3, PEX16, USP5, ASCC3, ARHGAP29, SLC25A25, CDK5RAP3, EDC4, DDX6, PPIB, CPSF1, COA1, RANBP9, NAA35, MFN2, TXNDC5, ATP6V0A1, MAPKAP1, TMTC3, GOLPH3, SERBP1, WDR48, NDUFB5, MZT2B, NUP85, MCUB, PSMA3, FRYL, VMP1, ABCD3, PDCD6IP, PIK3R4, EIF3D, RAB14, GTF2B, RDH14, RANBP2, PXN, NPC1, PIGS, TXNDC12, CHEK1, SPC25, COQ8B, EGFR, UGGT1, VPS13C, TMED1, CCNB1, RPL4, FNDC3A, PTBP1, RPS28, ACOX3, RBM27, THADA, LANCL1, CBR1, SLC25A3, HNRNPUL1, BCS1L, FBXO22, RAB5C, CAPN2, HTATIP2, ATR, SNRPD2, ARLN, CLPB, SLC25A5, CHCHD6, CUL4A, VIRMA, PLCD3, LETMD1, ACADSB, SNAP23, HSPA9, ERGIC3, MBOAT7, SLCO4A1, FANCD2, AKAP13, SEC23IP, RARS2, SLC25A11, COMTD1, KIF2C, SNRNP40, SMC3, DFFA, DNAJB12, TAF6L, PDE4D, CDC20, CCNH, KANK2, CAST, FN3KRP, PDIA3, EIF2B3, CLTB, NDUFAF1, SEC24C, RTN4, RTTN, LGALS1, RPS20, ACSL4, NSUN2, FANCA, YWHAH, INTS4, TNPO3, KARS1, PPP4C, SERPINB6, ACBD5, ATAD1, PARS2, RCC2, BDH1, TMEM41B, SLC39A6, CAPZA1, CALML5, DLST, ESPL1, CTPS1, HSD17B12, RPL7, EEF2, ECI1, PSME2, SMARCC1, MCUR1, BZW1, ERI3, BTAF1, KIF3A, SMYD5, MYOF, API5, COG5, DHCR7, RAI14, RBX1, RHOB, ETFA, MUC5B, GNAS, NOL9, R3HDM4, LAMTOR5, UFSP2, YWHAE, MTCH2, EMD, GOLM2, KRT2, SEC11A
